Paper: PMC3296486
Gene lists read by software from the paper's tables and supplementary files (Rummagene). Names were converted to human gene symbols, whatever the organism studied; row order is not kept.

Column: NIHMS291279-supplement-1.docx-0-Nearest_Gene_1; NIHMS291279-supplement-1.docx-1-Nearest_Gene_1; NIHMS291279-supplement-1.docx-1-Nearest_Gene_2; nihms291279.nxml--Nearest
Caption: A total of 3,467 CF patients are represented in three study designs (Table 1, **Supplementary Note**)
Genes (6): AGTR2, AHRR, CDH8, EEA1, HLA-DRA, SLC8A3
